Paper: PMC9472021
Gene lists read by software from the paper's tables and supplementary files (Rummagene). Names were converted to human gene symbols, whatever the organism studied; row order is not kept.

Column: BTM2-7-e10394-s001.xlsx-Table_6-Unnamed_20
Caption: in VICs cultured on stiff compared soft hydrogels and vice versa (Figure 2d, Tables **S1 and S2**)  Supplementary Table 1 Homer known motifs: Regions with increased accessibility Supplementary Table 2. Homer known motifs: Regions with increased accessibility Supplementary Table 3. TFEA transcription factors Supplementary Table 4. Homer known motifs Supplementary Table 5. Homer known motifs Supplementary Table 6. Annotated differentially accessible regions Supplementary Table 7. Annotated differentially accessible regions Supplementary Table 8. Differentially expressed genes Supplementary Table 9. Overlap of ATAC & RNA (annotated NOT with distal intergenic) Supplementary Table 10. Overlap of ATAC & RNA (annotated NOT with distal intergenic) Supplementary Table 11. Patient Samples  Click here for additional data file
Genes (622): RPL11, RPP38, HNRNPH3, STARD4, KLF4, PFN1, SPIN1, ZNF232, MTDH, KCNAB1, ASPN, ATP6V1A, CHEK2, PCLAF, BMP3, ACAN, RUNX1, ID3, VCP, TMEM17, DHCR24, DMP1, CD163L1, STC2, JAML, THBS1, ATP5F1A, XCL1, ZC3HAV1, SLC30A8, INHBA, CCDC91, SIX1, PCED1A, MYC, DPYD, UBE2V2, ANGPTL1, ZNF395, LNPEP, PHC1, CCNH, PDK4, RCN2, ABHD17B, CSF2, SOD2, CPB1, GJA1, ID2, SPRY1, OSTF1, CYBB, FAM76A, NPY, ERCC1, COPS2, KLF11, SMIM19, MED27, HACE1, MRPL13, HAAO, NABP1, HSPA14, NOC3L, IRGC, MYL1, ATOX1, PSEN1, PHACTR3, AGO3, ALDH1L1, PLCD1, DSTN, TMX4, RHOB, RTRAF, LGALS3, NCOA3, MFGE8, CALHM6, ARFGAP2, VDAC1, RDX, COPS5, NDUFA8, TMEM230, PALM2AKAP2, ADSL, NAMPT, DCPH1, SERPINB9, NCOA1, CASP1, TPD52, SPATA16, ITGB8, HBEGF, FOS, PSIP1, ADH5, TXNDC8, RPS20, CD34, NCOR2, ELN, HSPB7, ACVR2A, POR, IFI44, ABCA1, PID1, HSD17B13, BCKDHB, ACTA2, ID4, MGAT4A, CLDN22, SERPINE1, ANGPTL3, PRKAB2, SLC3A1, NR1H4, LPCAT4, EPCAM, NPY2R, ME3, TNNI1, RBMX2, LRP2BP, RAB1B, TXNL1, TMSB4X, MMD, PICALM, IVD, PRIM1, SPATA9, ADA2, STT3A, KCNE1, SUCLG1, ZNF24, RPL6, HTRA3, MSH2, KLF8, EEF1A1, GNPNAT1, ACTA1, FRZB, SDC2, PLIN2, NR3C1, CA6, TACO1, MARCHF3, KDM1A, TBCC, PEAK1, DDX4, RLN2, BACE1, UCP3, IL13RA1, MTTP, CD46, HHEX, KLF3, CLGN, FAM216A, SSTR1, FHL1, CKAP4, MYF6, APC, FGFR2, AP2M1, COG4, RPS13, RHEB, HOPX, RRAGD, SOCS7, BMPR2, MGAT4C, DPP4, ATP5PO, FYN, MTFR2, PRPF40A, MRPL24, BTG1, ARG1, DDIT4, ESD, GHR, EPAS1, MGP, SOCS4, F2R, DUSP1, NR1I3, SMAD4, ZUP1, CLDN17, CNPY3, ITGB1, CALB1, PTPN1, EDNRB, SPATA4, LCORL, CCNE2, PCDH7, BCL2L14, ACACA, ECI2, TXNRD1, CLDND1, ROPN1, SMAD1, BHMT2, LGALS9, HK1, BMI1, CHRM3, PARK7, ERG28, NFKBIZ, CACNA2D1, COPB1, WASF2, GANAB, DCP1A, VSIG4, TMEM106A, STAT3, TLR3, ASIP, PTBP1, RND3, KDM5C, IFNK, ARL3, C1QTNF3, PRKAR1A, SQLE, RBP2, TYRP1, AR, AIMP1, TSHR, FTO, CREB1, CCT7, CITED1, OIT3, BCAS2, FAM107A, APPL1, COMMD6, SOD3, ITGB2, CIRSR, GSKIP, DIRAS3, HORMAD1, RAB34, HINT2, DTNBP1, CCL22, MTRF1, CLK1, PON2, NMB, GNA14, CDH5, HES1, IGFBP2, ZAR1, PPCDC, CBY1, IDO1, RNF7, MACO1, CYB5R1, ZHX3, LIPG, TDRP, ADCYAP1, COL1A2, PCCB, MYO18A, PRKAR2A, CALCB, SERP1, SIRT5, COPS3, DDO, AP3M1, TMEM126B, SECISBP2L, MID1IP1, HPS1, VPREB1, ACKR4, DRD2, NHLRC1, RPL26L1, DSG1, GPI, AQP4, HEY2, CST7, ASB3, TPT1, RAB11A, ATP5IF1, ZFP36, TAGAP, HIF1A, BANP, ADM, SIRT1, PKIG, SGCB, AKR1B1, SLC38A2, IRF1, GZMK, PLSCR1, TUBA1A, RNF141, FLVCR1, TMEM237, EIF4A3, SELENOK, TPST1, NAP1L1, BDKRB2, SLC30A5, IL15, DGAT2, KITLG, FATE1, AP4S1, MTPAP, ADRA2B, GPR75, RIIAD1, EPHX1, TIMP2, HPCAL4, CYP39A1, BCL11B, PYGL, CROT, CTNNB1, ITGAV, FBXO32, PDXK, TSPAN1, SLC34A2, MITF, CPE, HTT, CCNB2, TPO, EEF1B2, PSEN2, ADGRE5, UBE2K, RPL17, RESF1, ENTPD1, SRSF10, SPESP1, FAM216B, GLTP, RAD18, NANS, ARPC5, SLC27A2, PCSK1, PHOSPHO2, IVNS1ABP, GPX2, PDSS2, TFAP2B, PCBP2, VTI1B, POLR1F, RPS3A, GALM, LIF, HPCA, ACSL4, ANXA2, GALNT15, PLA2G4B, LIMA1, SRSF6, RPL7, ACSS2, MEF2A, DDX46, SGCA, CHGB, LPIN2, UTP15, ADIG, RPL14, PTGER3, H2AZ1, ACTR2, BORCS7, KPNA2, FGFBP3, CCND3, EOGT, KCNMA1, TEAD1, SNRPB2, MAP1S, P4HA1, CIBAR2, APEH, TLNRD1, PPARG, CD36, COL5A2, SUMF1, FMO1, KCNJ5, B4GAT1, KCNS3, SLC1A3, FKBP3, CYRIB, ADAP2, BCO1, CD180, CEBPB, SDCBP, TOR1A, RPL32, DDRGK1, RDH12, OCA2, SRPK1, GLP1R, NIT2, RPN1, FRA10AC1, SNX6, MSTO1, ATP2A2, ATP1A1, MGARP, PHYHIPL, SCCPDH, TOP2B, NUDT2, NFATC1, SEC62, CCK, PKIA, POLR2H, MTURN, IGF1, HECW2, SELE, LRRC59, RCSD1, ABRA, HCAR1, IDH2, NDN, EIF2AK2, BAMBI, GRAMD2B, CYP26A1, SEC23B, TMTC4, ARF4, MOB4, CTCF, OPTC, ARID4A, ANXA1, SLCO1A2, PTEN, ST8SIA4, SPACA3, CNDP1, ATIC, PROP1, TOMM34, DPPA5, NOD2, MYL9, SPARC, LACTB, GNAQ, FSHB, PRKG1, PSMB7, RAB32, TBK1, EPHA4, CA3, ST7, PTBP3, AKAP3, BMPR1B, TPMT, CMKLR1, CD207, FKBP9, PRL, CFL2, GNE, SLC30A6, NECTIN1, SAT1, NDUFV2, AMZ2, TRMO, HABP4, FST, ADAMTS1, ITGB6, SMTN, AQP11, NKAP, VNN1, IFNGR1, MED7, CDKN2B, MRLN, MAP3K7, ARF1, DLD, SARDH, PCMT1, KDELR3, ERG, RCHY1, MEOX2, CPQ, KLF6, CIDEA, IYD, TLR4, PNLIP, SOCS2, CAMK1D, PFKM, PIGK, MBP, RBM25, MEF2C, PTER, CCN2, FBN1, POLD2, NCALD, DNMT3A, RAB10, CYBRD1, CMTM7, FLOT1, CDH1, INTS13, LGR5, RPL23, TNFAIP8, RFXANK, POU2F2, HNMT, CCNY, GNRHR, PSAP, P2RY4, RAB14, ATG7, CCDC28A, CCDC42, CAPN3, SLC15A1, UCHL1, TCEAL2, PLAC9, AREG, TSPAN3, FUBP3, SYAP1, MEAF6, TMEM126A, EPHA3, FBXO21, SLC7A9, SFRP5, FAM193B, RSPO2, TPM1, GADD45G, RABEPK, MET, MYF5, HK2, ZNF639, RTN2, NAP1L5, CIMIP2B, ANAPC13, ADAMTS20, GNG12, NDUFAF3, SCARB2

Column: BTM2-7-e10394-s001.xlsx-Table_7-Unnamed_20
Genes (571): TMEM38B, CRP, NR0B1, MIOS, STARD10, IL6ST, FABP2, PLIN3, NANS, NR3C1, CD207, TXN2, ST8SIA2, LIPE, KCNJ5, CHCHD4, BCL11A, GATA4, RPS3A, RARS1, PGK1, TAC4, SOD1, QKI, SNRPB2, RPS3, CA3, ETFB, DCPH1, GPR75, ME3, ACADS, GNRH1, CLDN12, ACAA2, LYPD1, PDIA6, SLC34A2, ITGB8, ITGB3, BCAS1, RAB5A, LPIN2, COPB1, FGFBP3, LPIN1, LNPEP, GLRX3, THUMPD1, CLDN23, MGARP, RXFP4, GPX2, UCHL1, NCOA1, PLIN5, PAQR6, LAMC1, CCNB2, IRS1, PRL, PRKAB2, PAX6, CIBAR2, CCNE2, HABP2, ZNF232, LPCAT4, SPEF2, TNFSF4, PNPLA4, RAB28, GNA14, LONP1, EPAS1, NLN, B3GNT5, REG4, ALDH5A1, ROPN1, SLC30A8, PRNP, CCT7, OAS2, EGFR, MYF5, YIPF3, HSP90AB1, SLC15A1, PIWIL4, ZBTB38, C1QL1, CSRP3, TRMT1, PLAC9, FOXO3, RHEB, CFAP161, PLIN2, VGLL3, TMX4, DDI2, HEY2, KISS1, GALP, FGL2, BCL3, SQOR, BCL2A1, CDH13, RSRP1, B4GALT7, CFAP36, BMPR1B, DYNC2LI1, AGO3, SPATA22, HPCAL4, NFATC1, GCHFR, NAGA, CLCA1, PIWIL1, BOLA1, ING3, HNMT, INTS13, HR, RAC1, SLC46A3, ID4, PPARA, RAB11A, HES1, CDIPT, GNPDA1, ACOX1, BMP15, GRB2, FMO1, GPR33, ST3GAL4, ZP2, TNMD, LHPP, KCTD1, SNRPA, VIPR2, PPP2R2A, TNFSF12, GP9, GPR149, MITF, TRPC1, TBK1, RAP2B, DPPA5, LY96, SLC15A4, TMUB1, IRAK4, PHOSPHO2, DHRS4, AGO2, IDO1, LHX8, TPRKB, OAT, KLF4, SDCBP, ATP5IF1, SELENOH, BCL2L11, TRNP1, PSMB1, BMP3, NPPB, RETNLB, CMKLR1, TRA2A, ADA2, SMNDC1, SERPINE2, NSF, CAPN2, PBK, IMP3, CD38, HAO1, LMX1B, FASTKD4, DECR1, MYL9, SGCZ, CIRSR, ANXA8, GBP2, CCDC174, GPNMB, HMGCS1, GNPNAT1, IGFBP7, ARL6IP5, RPLP1, ISG15, FOXL2, BDNF, GAP43, KLF12, ABCA1, ANKRD23, PSMD4, TSSK1B, UBE2L6, APC, STXBP6, BMPR1A, PLP1, PLBD1, SELENOS, PGRMC2, CD46, MAP1S, ACTR3, GUCY1B1, ASH2L, MARCO, ARL8B, KRT31, PEBP4, USP18, AIFM1, MMD, PALMD, ARPC2, KIT, NNMT, CIRBP, GTF2E2, RPS29, AKAP1, MASP1, ERLIN2, PRXL2A, KCNA2, CASP10, NAGPA, TCN2, C3, GPIHBP1, STARD4, TMEM230, LCAT, LPL, RPL5, STX6, MTDH, TNNT2, NAPA, RSAD2, GLRB, ADH5, SOD2, CIDEA, SLBP, STIM1, NOG, ANGPTL1, POFUT1, DNAL4, UXS1, DDIT4, TRPC5, ARMH4, CFTR, MLH1, IL12B, UBL5, ANKMY2, GINS3, GAS2L1, BCL6, ASPA, TMED7, PTBP3, MANF, MGAT4A, VTI1B, UGP2, FKBP1A, P2RY12, PPID, EEF1A1, HACL1, AFAP1, TRAF6, GJA10, PALM2AKAP2, CAMK2D, LY6G6D, RFC3, TGFB1, PEX2, CAMK1D, AQP8, GZMK, ACTN1, ATP5F1A, CCNY, MYOZ2, ITGB1, KCNMA1, BHLHE40, INPP4A, ABO, APOA5, HTR7, HSPA14, ADRB1, PARK7, BPI, EIF2AK2, BBS4, PSMA4, MAP1LC3B, ZNF217, KLF17, APOC2, MYO7A, DKK3, KLF11, TYR, SMIM19, PRR5, ZNF639, PRDX2, DNAAF11, LGALS4, APPL2, SLC35C1, EOGT, SSR1, BCL2L14, TMEM61, HSPH1, PDGFRA, CASP3, ACSL4, IL1R2, NRBP1, FBXO7, GADD45G, GAST, MUC13, SLC41A1, MEF2A, AMELY, PI16, SLC5A10, IBA57, LPAR1, SMIM7, MBP, CYTH4, PCSK1, CMTM7, TPST1, SERPINB10, PIGP, TSHB, CARD19, SNAPC5, TSHR, ATP5MC1, CCND2, CAPN7, CD59, FOS, DAPL1, IL6, MTMR11, CES1, THAP11, SAG, FBXO34, IYD, MDM2, SFRP5, RBMX, RGCC, CSF2, PI3, CALM1, TNFSF13B, PHYHIPL, PGM1, TXNL1, ARL4C, PRKCZ, ADAM17, MSX1, FBXO21, MED27, PIWIL2, KLF7, NOP56, SSR3, CBLN3, SCARB2, PPP2R5A, MRPL15, ADAMTS10, CCPG1, CDC123, DHX15, CA6, GALNS, ELAC2, CRNN, PRKAR1A, FTO, U2AF2, KLF8, MYC, PPBP, KPNA2, EDARADD, ECHS1, XPNPEP2, SCG2, DGAT2, PRKAA1, EXOSC7, MSH2, SELENOK, DOK2, HP, NFKBIZ, UROS, C1QTNF3, FAM107A, CHSY1, PPP2R2B, NDUFS3, ALG10, CSTF3, SLC16A1, CD34, CYB5A, SMAD2, FABP3, IFIT1, PEX3, CRHR2, TAF13, SBF1, FADD, FSCN3, MAP3K7, GATA6, LSM14A, GHSR, SPATA17, PDYN, SUMO4, CACNA2D1, GMFB, BEX1, KDM5C, CPSF6, ADRA1A, PROX1, HMGN3, ITGB6, JMJD7, CLDN10, TERT, CALB1, GNRHR, GAD2, BLM, GANAB, SLC7A9, LRRC2, MT3, HAAO, TRIM50, KIAA1191, DRD1, RARRES2, GTF2F2, RPS20, PNPLA3, RUNX1, MARCHF3, CRHBP, SELENOT, COPS5, LIF, LIMS1, METTL9, SDHB, MRPL13, ADCYAP1R1, ADIPOR1, RBP1, SGMS1, UBA52, AUTS2, UBB, SLC51A, CCDC42, CRYL1, LALBA, MED28, UNC5B, ACTA1, F7, UBXN8, SLC38A6, DCAF8, PRPF40A, UTP11, TSPO, DMRT1, FABP5, PAMR1, CILP, SRSF10, GCSAM, COMMD10, CRK, TRA2B, CENPP, CPOX, NCOA3, CLDN15, SEC62, CBLN1, CALR, RTN1, PHF11, DDC, PRM1, GRB10, GLP1R, DUOX1, RPL9, SEC23B, ABCB1, AGPAT4, NDUFV2, HAND1, BCL2L1, TOP2B, CANX, RSPO3, MTPN, ENTPD1, ACKR4, CAPZA1, IRF6, MYRIP, CD163L1, C8B, ATXN3, SNCB, OPRM1, LUM, CWC27, CYP11A1
